Gene lists read by software from the paper's tables and supplementary files (Rummagene). Names were converted to human gene symbols, whatever the organism studied; row order is not kept.

Genes (1189): AATF, ABCB6, ABCD1, ABCF1, ABCF2, ACADVL, ACOT9, ACTL6A, ACTL8, ACTR1A, ADAR, ADGRG2, ADNP, AFF4, AFG2A, AFG2B, AFG3L2, AFTPH, AGO2, AHCTF1, AHDC1, AIFM1, AKAP1, AKAP13, AKAP17A, AKAP8, AKAP8L, ALDH18A1, ALPG, ALYREF, AMMECR1, AMMECR1L, ANAPC7, ANLN, ANTXR1, ANXA1, ANXA5, AP1B1, AP2A2, AP2B1, AP3B1, AP3D1, AP3M1, APC, APOBEC3C, AQR, ARGLU1, ARHGAP11A, ARHGAP21, ARHGAP39, ARHGEF17, ARHGEF39, ARID5B, ARMC1, ASCC2, ASCC3, ASPH, ASPM, ASS1, ATAD1, ATAD3A, ATAD3B, ATF6, ATL3, ATP13A1, ATP1A1, ATP1B3, ATP2A2, ATP2B1, ATP5F1C, ATP5MF-PTCD1, ATP5PD, ATP5PO, ATP6AP2, ATP6V0A1, ATP6V0D2, ATXN10, ATXN2L, AUP1, AURKA, AURKB, AXIN1, BAG2, BAG3, BANF1, BARD1, BASP1, BAZ1B, BCLAF1, BCOR, BLM, BMS1, BOP1, BRCA1, BRCC3, BRIX1, BUB1B, BUB3, BYSL, C11orf98, C1QBP, C1orf226, C1orf35, CAAP1, CACTIN, CALM3, CALR, CALU, CAMSAP2, CANX, CAPRIN1, CARD10, CAV1, CBX3, CBX8, CCDC34, CCDC47, CCDC59, CCDC77, CCDC86, CCN1, CCNB1, CCNT1, CCNYL1, CCPG1, CCT2, CCT6A, CCT7, CD2BP2, CDC20, CDC37, CDC5L, CDC6, CDC7, CDC73, CDH10, CDK12, CDKAL1, CDKN2A, CEBPZ, CENPB, CENPE, CENPF, CENPV, CEP131, CEP170, CEP192, CEP55, CEP72, CEP89, CEP97, CHAMP1, CHD3, CHD4, CHERP, CIT, CKAP2, CKAP4, CKAP5, CLASP1, CLK3, CLPX, CNBP, CNOT1, CNOT12, CNOT9, CNP, COIL, COPA, COPB2, COPE, COPG1, COX4I1, COXFA4, CPSF1, CPSF2, CPSF3, CPSF7, CRIP2, CRTAP, CSDE1, CSE1L, CSNK2A1, CSPG4, CSPP1, CSTF1, CSTF3, CTDSPL, CTNNA1, CTR9, CTTN, CUL4A, CUL5, CWF19L2, CXXC1, CYRIB, DAB2, DAP3, DAPK3, DBN1, DCAF7, DCLRE1A, DDB1, DDX1, DDX10, DDX18, DDX20, DDX21, DDX23, DDX28, DDX39B, DDX3X, DDX41, DDX47, DDX50, DDX51, DDX52, DDX54, DDX56, DDX6, DENND2B, DEPDC1, DGCR8, DHX15, DHX16, DHX33, DHX36, DHX57, DHX8, DIAPH3, DKC1, DLG5, DMAP1, DNAJA1, DNAJA3, DNAJB1, DNAJB11, DNAJB4, DNAJC10, DNAJC11, DNAJC13, DNAJC16, DNAJC21, DNM2, DNTTIP2, DRG1, DROSHA, DSP, DTX3L, EBNA1BP2, ECT2, EDC3, EEF1A1, EEF1D, EEF1G, EEF2, EFTUD2, EGFR, EGLN1, EHD2, EIF2AK2, EIF2S1, EIF2S2, EIF2S3, EIF3A, EIF3B, EIF3D, EIF3G, EIF3I, EIF3M, EIF4A1, EIF4A3, EIF4B, EIF4E2, EIF6, ELAVL1, ELP1, EMC2, EMD, EMG1, ENDOD1, ENO1, ENTR1, EPB41L4A, EPB41L5, EPHA2, EPRS1, EPS15, ERAL1, ERBIN, ERCC4, ERCC6, ERLIN1, ERLIN2, ESCO2, ESF1, EXOSC10, EXOSC2, EXOSC3, EXOSC4, EXOSC5, EXOSC7, FAF2, FAM120A, FAM53C, FAM91A1, FANCD2, FANCI, FARP2, FARSA, FASTKD4, FBL, FBLL1, FHL2, FIP1L1, FKBP8, FLNB, FMR1, FNDC3B, FRG1, FSCN1, FTSJ1, FTSJ3, FUBP1, FUBP3, FUS, FXR1, FXR2, G3BP1, G3BP2, GALNT2, GANAB, GAR1, GARS1, GART, GATAD2A, GCDH, GCN1, GDI2, GEMIN5, GGNBP2, GIGYF2, GLB1, GMCL1, GNL2, GNL3, GNL3L, GOLGB1, GPATCH4, GPHRB, GPI, GRWD1, GSPT1, GTF2F1, GTF2H4, GTF2I, GTF3C1, GTF3C2, GTF3C3, GTF3C4, GTF3C5, GTPBP1, GTPBP2, GTPBP4, GTSE1, H1-10, H1-2, H1-4, H1-5, H2BC18, H4C1, HACD3, HACL1, HADHB, HCFC1, HDAC1, HDAC2, HDGFL2, HEATR1, HEATR3, HEATR5B, HERC5, HEXIM1, HIGD2A, HIP1, HJURP, HKDC1, HLTF, HMMR, HNRNPA0, HNRNPA2B1, HNRNPA3, HNRNPF, HNRNPH1, HNRNPH2, HNRNPK, HNRNPL, HNRNPM, HNRNPR, HNRNPU, HNRNPUL1, HP1BP3, HPS6, HS2ST1, HSD17B12, HSP90AA1, HSP90B1, HSPA6, HSPA8, HSPA9, HSPB1, HSPD1, HSPH1, HUWE1, IBTK, ICAM1, ICE1, ICE2, IFI16, IGF2BP1, IGF2BP3, IK, ILF3, IMP3, INCENP, INF2, INPP5K, INTS3, INTS6, IPO4, IPO5, IPO9, IQGAP1, IRS2, ISG20L2, JAK1, KANK2, KAT7, KCTD10, KDM1A, KHDRBS1, KIF11, KIF14, KIF18A, KIF18B, KIF20A, KIF22, KIF23, KIF2A, KIF2C, KIF4A, KIFC1, KIFC3, KLF4, KNL1, KNOP1, KPNA1, KPNA2, KPNA3, KPNA6, KPNB1, KRAS, KRR1, KRT73, KRT77, KTN1, LACTB, LAMA1, LAMP1, LANCL1, LARP1, LARP4, LARP4B, LAS1L, LASP1, LDHA, LDHB, LEMD2, LEO1, LETM1, LGALS1, LGALS3, LIG3, LIMA1, LMAN1, LMNA, LMNB1, LMNB2, LMTK2, LOC102724594, LONP2, LPCAT1, LPGAT1, LRRC59, LSG1, LSM12, LTV1, LUC7L, LUC7L2, LYAR, LZTS2, MAGED2, MAGOHB, MAK16, MAN1B1, MAP1S, MAP7D1, MAP7D3, MAPRE1, MARCKS, MARCKSL1, MARF1, MAT2A, MATR3, MAU2, MBOAT7, MCM2, MCM3, MCM7, MCRS1, MCTP2, MDC1, MDH2, MEAF6, MEAK7, MED4, MELK, MEPCE, MET, METTL13, MGST1, MGST3, MIB1, MICAL3, MICU2, MKI67, MLLT1, MMP15, MMS19, MOV10, MPHOSPH10, MPHOSPH8, MRPL15, MRPL19, MRPL28, MRPL38, MRPL44, MRPL47, MRPS11, MRPS27, MRPS30, MRPS31, MRPS35, MRPS5, MRTO4, MTA2, MTCH1, MTCH2, MTCL1, MTCL2, MTDH, MTPAP, MTREX, MYBBP1A, MYPN, N4BP3, NAF1, NAP1L4, NAT10, NCAPD2, NCAPD3, NCAPG, NCBP1, NCKAP1, NCSTN, NDC80, NDUFA8, NDUFA9, NDUFS1, NDUFS2, NDUFS3, NEK7, NFIA, NFX1, NFXL1, NGDN, NHS, NIBAN1, NIFK, NIP7, NKRF, NLE1, NOB1, NOC2L, NOC3L, NOC4L, NOL10, NOL11, NOL6, NOL7, NOL8, NOL9, NONO, NOP16, NOP2, NOP53, NOP56, NOP58, NOTCH2, NPM1, NPM3, NSA2, NSD1, NSD2, NSUN2, NSUN5, NT5DC2, NUCLEOLIN, NUDT21, NUFIP2, NUP107, NUP133, NUP153, NUP160, NUP188, NUP205, NUP210, NUP50, NUP93, NUP98, NUSAP1, NVL, OASL, OBSL1, ODF2, OGT, ORC3, OSBPL3, OSBPL8, OSBPL9, OXCT1, P3H1, P4HA2, P4HB, PABPC1, PACSIN3, PAF1, PAICS, PAK1IP1, PANX1, PARP1, PARP9, PARS2, PATZ1, PAXBP1, PBXIP1, PCBP1, PCBP2, PCID2, PCNT, PDCD11, PDCD6, PDIA3, PDIA6, PDLIM5, PDLIM7, PDS5A, PELO, PELP1, PFKP, PFN1, PGAM5, PGK1, PHC3, PHF3, PHF6, PHLDB2, PIGS, PKM, PKN2, PKN3, PKP3, PKP4, PLEKHA5, PLEKHN1, PLK1, PLOD1, PLRG1, PLS3, PLXNB2, PNN, PNO1, POC1A, POGZ, POLR1A, POLR1B, POLR1E, POLR2C, POLRMT, POP1, POR, PPAN-P2RY11, PPIA, PPIB, PPIL4, PPP1CA, PPP1R10, PPP1R18, PPP2CA, PPP2R1A, PPP2R2A, PPP6C, PPP6R2, PRC1, PRDX1, PRDX2, PRDX4, PRDX6, PRICKLE3, PRKAA1, PRKAR2A, PRKCI, PRKDC, PRKRA, PRMT5, PRP4K, PRPF19, PRPF3, PRPF38A, PRPF38B, PRPF4, PRPF40A, PRPF6, PRPF8, PRRC2A, PRRC2B, PRSS23, PSMA7, PSMB2, PSMC1, PSMC4, PSMD11, PSMD12, PSMD2, PSMD3, PSMD6, PSMD7, PSME2, PTBP1, PTCD3, PTDSS1, PUM3, PURA, PWP1, PWP2, QPCTL, QSOX1, QSOX2, RAB10, RAB11FIP1, RAB11FIP2, RAB21, RAB2A, RAB35, RAB8A, RAC1, RACGAP1, RACK1, RAD21, RAD50, RALB, RALY, RANBP2, RANGAP1, RAP1A, RAP1B, RAP2B, RASAL2, RBBP4, RBBP6, RBBP7, RBM10, RBM12B, RBM14, RBM15B, RBM22, RBM25, RBM27, RBM28, RBM39, RBM4, RBM41, RBM5, RBM6, RBMXL1, RC3H2, RCC2, RCL1, RCN1, RCN2, RECQL, REPIN1, REXO4, RFC1, RFC2, RFC3, RFC4, RFC5, RGPD3, RGS19, RHOA, RHOF, RHOG, RHOQ, RICTOR, RIF1, RING1, RIOK1, RIOK2, RIOX1, RMI1, RNF168, RNF169, RPF1, RPF2, RPL10, RPL10A, RPL11, RPL12, RPL13, RPL13A, RPL14, RPL15, RPL21, RPL22, RPL23, RPL23A, RPL26, RPL27, RPL27A, RPL3, RPL34, RPL35, RPL35A, RPL36, RPL38, RPL4, RPL5, RPL6, RPL7, RPL7A, RPL7L1, RPL8, RPL9, RPLP0, RPLP1, RPLP2, RPN1, RPN2, RPP25L, RPP30, RPS10, RPS11, RPS12, RPS13, RPS14, RPS15A, RPS16, RPS18, RPS19BP1, RPS2, RPS20, RPS23, RPS25, RPS26, RPS27, RPS27A, RPS3, RPS3A, RPS4X, RPS6, RPS7, RPS8, RRAS, RRBP1, RRM1, RRP1, RRP12, RRP15, RRP1B, RRP8, RRP9, RRS1, RSL1D1, RSL24D1, RTCB, RTRAF, RUVBL1, RUVBL2, S100A8, SAFB, SAFB2, SAP30, SART1, SART3, SDCBP, SEC13, SEC63, SECISBP2L, SEMA3B, SENP1, SENP3, SEPTIN9, SERBP1, SETX, SF1, SF3B1, SF3B2, SF3B3, SF3B4, SF3B6, SFPQ, SFSWAP, SFXN1, SGO2, SH3BP4, SH3GL1, SHCBP1, SIN3A, SIPA1L3, SKIC2, SKIC8, SLC16A1, SLC25A1, SLC25A12, SLC25A13, SLC25A22, SLC25A5, SLC35E1, SLC39A7, SLFN5, SLTM, SLU7, SMARCA4, SMARCA5, SMARCC2, SMC2, SMC3, SMOC1, SMTN, SMU1, SNAP23, SND1, SNIP1, SNRNP200, SNRNP40, SNRPA, SNRPA1, SNRPD2, SNRPD3, SNTB2, SNW1, SNX33, SNX9, SOAT1, SON, SOX13, SP1, SPAG5, SPEN, SPOP, SPOUT1, SPTLC1, SPTY2D1, SQOR, SQSTM1, SREK1, SRP14, SRP68, SRP72, SRPK2, SRPRA, SRPRB, SRRM2, SRRT, SRSF3, SRSF5, SRSF9, SSB, SSR4, SSRP1, SSX2IP, STAT3, STK3, STRAP, STT3A, STUB1, STX11, SUB1, SUPT16H, SURF6, SUSD2, SYAP1, SYDE1, SYMPK, SYNCRIP, SYNE3, SYNRG, SYT7, TAF15, TARDBP, TARS1, TARS2, TASOR, TBC1D10B, TBL3, TCF25, TCP1, TDRD3, TECR, TES, TEX10, TFAP2A, TFB2M, TFCP2, TFIP11, THBS1, THOC2, THOC3, THOC5, THOC6, TIAL1, TIMM50, TJP3, TKT, TMED10, TMEM131, TMEM201, TMEM43, TMPO, TNFAIP2, TNS4, TOE1, TOMM20, TOMM22, TOMM70, TOP1, TOP2B, TOP3A, TOP3B, TOX4, TPI1, TPX2, TRA2A, TRA2B, TRAF4, TRAF7, TRAFD1, TRIM14, TRIM21, TRIM25, TRIM26, TRIM28, TRIM3, TRIM33, TRIM41, TRIM47, TRIM56, TRIO, TRIP12, TRIP13, TRIP4, TRIP6, TRMT10C, TRMT1L, TSLIG3A, TSR1, TSR3, TTC13, TTC17, TTF1, TTN, TUBA1B, TUBA4A, TUBB4B, TUBB6, TUBB8, TUBGCP3, TULP3, TUT7, TWNK, TXNRD1, TYW3, U2AF2, U2SURP, UBA52, UBAP2L, UBTD2, UIMC1, ULBP3, UPF1, UPF2, UQCRC1, UQCRC2, URB1, URB2, USP10, USP31, USP36, USP5, USP9X, UTP11, UTP14A, UTP15, UTP18, UTP20, UTP3, UTP4, UTP6, UTRN, VASP, VCL, VCP, VDAC1, VDAC2, VDAC3, VIRMA, VPS26A, VPS35, VPS39, VRK2, VTN, VWA8, WARS1, WBP11, WDR11, WDR12, WDR3, WDR33, WDR43, WDR46, WDR48, WDR5, WDR6, WDR62, WDR74, WDR75, WDR77, WRN, WTAP, XAB2, XPNPEP3, XPO5, XPR1, XRCC5, XRCC6, XRN2, YBX1, YBX3, YLPM1, YME1L1, YTHDC1, YTHDC2, YTHDF2, YWHAB, YWHAQ, YWHAZ, YY1, ZBTB7A, ZC3H14, ZC3H7A, ZC3H7B, ZC3HAV1, ZFHX3, ZKSCAN4, ZKSCAN8, ZMYM1, ZNF148, ZNF24, ZNF281, ZNF318, ZNF326, ZNF451, ZNF598, ZNF622, ZNF629, ZNF638, ZNF644, ZNF687
Column: 41467_2025_57671_MOESM5_ESM.xlsx-AURKA_partners_RBP2GO-Unnamed_3

Genes (151): ABI1, ACOT9, ADAR, AGO2, APOBEC3C, ARHGEF39, ATXN2L, BARD1, BYSL, CAAP1, CACTIN, CBX8, CCDC34, CEBPZ, CLASP1, CLASP2, CNBP, DDX47, DGCR8, DHX36, DNAJC16, EMG1, EPB41L4A, EXOSC10, EXOSC2, EXOSC4, FAM120A, FBL, FMR1, FOXM1, FXR1, FXR2, G3BP2, GRWD1, GTPBP4, H1-10, H4C1, HKDC1, HMMR, HNRNPA2B1, HNRNPA3, HNRNPL, HNRNPUL1, HP1BP3, IGF2BP1, IGF2BP3, IMP4, INCENP, ISG20L2, KDM1A, KIFC1, KRR1, LACTB, LARP1, LSM12, MARK1, MEAF6, MOV10, MRPS30, MRPS35, MRTO4, NCAPD3, NFIA, NFX1, NHP2, NIP7, NKRF, NOB1, NOC4L, NOL6, NONO, NOP16, NOP2, NUFIP2, OASL, ODF2, OXA1L, PABPC1, PABPC4, PAK1IP1, PARS2, PDCD11, PHLDB2, PPP1R10, PRPF31, PRRC2C, PUM3, PURA, RALY, RBM28, RBM34, RC3H2, RFC1, RING1, RNF168, RNF169, RNPS1, RPL10A, RPL11, RPL12, RPL18A, RPL6, RPL7A, RPL9, RPLP1, RPLP2, RPS14, RPS29, RSL1D1, SCO1, SEMA3B, SETX, SF1, SF3B6, SFPQ, SNIP1, SNRNP40, SNRPA1, SNX9, SOX13, SPAG5, SRRT, STON2, SUMO1, SYDE1, SYMPK, TASOR, TCF25, TNFAIP2, TNS2, TOP3B, TPX2, TRABD2A, TRAF4, TRIP12, TRMT1L, TSLIG3A, UHRF1, UIMC1, UPF1, URB1, URB2, USP36, UTP18, VIRMA, YBX3, YLPM1, YWHAQ, ZC3HAV1, ZNF638, ZNF687
Column: 41467_2025_57671_MOESM5_ESM.xlsx-AURKA_RNase-sensitive_partners-Unnamed_19

Genes (162): ABI1, ACOT9, ADAR, AGO2, APOBEC3C, ARHGEF39, ATXN2L, BARD1, BYSL, CAAP1, CACTIN, CBX8, CCDC34, CEBPZ, CLASP1, CLASP2, CNBP, DDX47, DGCR8, DHX36, DNAJC16, EMG1, EPB41L4A, EXOSC10, EXOSC2, EXOSC4, FAM120A, FBL, FMR1, FOXM1, FXR1, FXR2, G3BP2, GRWD1, GTPBP4, H1-10, H2AC14, H2BC18, HKDC1, HMMR, HNRNPA2B1, HNRNPA3, HNRNPL, HNRNPUL1, HP1BP3, IGF2BP1, IGF2BP3, IMP4, INCENP, ISG20L2, KDM1A, KIFC1, KRR1, LACTB, LARP1, LSM12, MARK1, MEAF6, MOV10, MRPS17, MRPS28, MRPS30, MRPS35, MRTO4, NCAPD3, NFIA, NFX1, NHP2, NIP7, NKRF, NOB1, NOC4L, NOL6, NONO, NOP16, NOP2, NR5A1, NUFIP2, OASL, ODF2, OXA1L, PABPC1, PABPC4, PAK1IP1, PARS2, PDCD11, PHLDB2, PPP1R10, PPP2CA, PRPF31, PRRC2C, PUM3, PURA, RAF1, RALY, RBM28, RBM34, RC3H2, RFC1, RING1, RNF168, RNF169, RNPS1, RPL10A, RPL11, RPL12, RPL18A, RPL6, RPL7A, RPL9, RPLP0, RPLP1, RPLP2, RPS14, RPS29, RSL1D1, SCAF8, SCO1, SEMA3B, SETX, SF1, SF3B6, SFPQ, SLC19A1, SNIP1, SNRNP40, SNRPA1, SNRPN, SNX9, SOX13, SPAG5, SPPL2B, SRRT, STON2, SUMO1, SYDE1, SYMPK, TASOR, TCF25, TNFAIP2, TNS2, TOP3B, TPX2, TRABD2A, TRAF4, TRIP12, TRMT1L, TSLIG3A, UHRF1, UIMC1, UPF1, URB1, URB2, USP36, UTP18, VIRMA, YBX3, YLPM1, YWHAQ, ZC3HAV1, ZNF638, ZNF687
Column: 41467_2025_57671_MOESM5_ESM.xlsx-AURKA_RNase-sensitive_RBP2GO-Unnamed_3

Paper: PMC11890761 (part 4 of 4)
